Paper: PMC4322992
Gene lists read by software from the paper's tables and supplementary files (Rummagene). Names were converted to human gene symbols, whatever the organism studied; row order is not kept.

Column: oncotarget-05-12111-s002.xlsx-A_DOXO_UP-DOXO
Caption: receptor, S100A8 and S100A9, CXCL12 and several Serpins were also identified as synergistic DEGs (**Table S1**)
Genes (131): ACTA1 ACTA2 AHNAK2 AMIGO3 ANK1 APOBEC3H ARC ARG2 ATF3 AUTS2 BTG2 C8G CABYR CCDC3 CCM2L CCN2 CDC42EP3 CDKN1A CFAP184 CSRNP2 CTSV CXCR4 DDIT4L DHDH DIO3 DPYSL4 DRC10 DUSP5 E2F7 EFCAB10 EGLN3 EGR2 ELL2 EOMES EPHX1 ERICH5 ERO1B ETV7 FAM209A FAM222A FAM90A1 FAM90A7 FAS FDXR FES FOS FOSL1 FOXC1 FSCN1 FZD8 FZD9 GADD45A GADD45B GARIN1B GLS GLS2 GPR87 GRIN2C HBEGF HES2 HOXD1 HOXD8 IKBIP IL17RB INPP1 INPP5D INSM2 INSYN2A JAG1 KBTBD8 KCTD1 KCTD13 KLHL15 LACC1 LAMP3 LAT2 LIF LRRC17 MAFB MGARP MIA MRAS MSX1 NANOS1 NOTCH1 NPPC NPTX1 NTN1 NTN4 NXF1 PDE2A PLK3 PMAIP1 PPP1R14C PRICKLE2 PTPRH RASL11A RBPMS2 RCBTB2 RGCC RGMA RGS2 RGS20 RNF122 RTL5 SERPINB9 SERPINC1 SESN2 SGK1 SIRPA SLC5A3 SLC6A8 SMPD3 SMTNL2 SNAI1 SOX9 SPATA18 STOM SYNM TAP1 TENT5A TEX14 TLCD1 TNFRSF10A TNFRSF10B TNFRSF10C TP53I3 ULBP2 UNC5B VWCE ZNF79

Column: oncotarget-05-12111-s002.xlsx-B_TNF_UP-TNF
Caption: receptor, S100A8 and S100A9, CXCL12 and several Serpins were also identified as synergistic DEGs (**Table S1**)
Genes (140): ADAD2 ADCY5 ADGRE1 ADORA2A ALDH1A3 ANXA8L1 AOX1 AREG ASPNAT ASS1 ATP6V1C2 BIRC3 BMP6 C1S C3 CCL2 CCL5 CFB CLDN1 CNKSR3 COL16A1 COXFA4L3 CTSS CYP4B1 DAPK2 DEPP1 DIO3 DNAH5 EBI3 EFNB1 ELOVL2 ENOX1 ETV7 EXOC3L4 FGD6 FGF18 FLT3 GADD45A GBP2 GBP3 GDF15 GFPT2 GJB2 GLDC GLIPR2 GPRC5B HEG1 HS6ST2 ICAM1 IGFALS IKBKE IL15 IL27RA IL32 IL6 IRF1 ISG20 ITGAM ITGB8 KBTBD8 KCNE2 KIF12 KLHDC7B KLHL5 LAMB3 LAMC2 LAMP3 LIF LOXL2 LTB MAFF MBNL2 MIA NEDD9 NEURL3 NFE2L3 NFKB2 NFKBIA NFKBIE NKX3-1 NTN4 NUAK2 ONECUT2 OPTN PCOLCE2 PGLYRP2 PGLYRP4 PHLDA1 PHLDB2 PLA2G4C PMAIP1 PRKAR2B PSMB9 PSTPIP2 PTAFR PTGES PTPRE RAPGEFL1 RASD1 RASGRP1 RBPMS2 RELB RHCG RUNX2 S100A12 S100A8 S100A9 SACK1A SAT1 SDCBP SERPINA3 SERPINA5 SERPINE2 SLC2A6 SLC51A SLC5A5 SMOX SOD2 SOX9 SRCAP STAT5A STX11 TAP1 TCIM TFPI2 TGFA TGFBI THBS4 TLR2 TNF TNFAIP2 TNFAIP3 TNFRSF21 TRAF3 UBD VWF VXN WNT10B WNT4 ZC3H12C

Column: oncotarget-05-12111-s002.xlsx-C_DOXO_TNF_UP-Doxo_tnf
Caption: receptor, S100A8 and S100A9, CXCL12 and several Serpins were also identified as synergistic DEGs (**Table S1**)
Genes (401): ABCA1 ABTB2 ACTA1 ACTA2 ADA ADAD2 ADCY5 ADGRB2 ADGRE1 ALDH1A3 AMIGO3 AMPD3 ANK1 AOC3 AP3B2 APBA3 APOBR APOL4 APOL6 ARC ARTN ASPRV1 ASS1 ATF3 ATP2C2 ATP6V1C2 AUTS2 B4GALT1 BAIAP2 BIRC3 BMP6 BTG2 C1S C3 C8G CABYR CCDC3 CCL2 CCL5 CCM2L CCN2 CCNE1 CCNJ CD83 CDC42EP3 CDKN1A CDKN1C CEP104 CFAP184 CFB CGN CHST6 CIITA CITED4 CLDN1 CLIP2 CNKSR3 COTL1 COXFA4L3 CRIM1 CSRNP2 CTSS CTSV CXCL12 CXCL14 CXCL16 CYLD CYP4B1 CYRIA DACT3 DEPP1 DHDH DHRS3 DIO3 DLX2 DMRTC1 DPYSL4 DRC10 DUSP5 E2F7 EBI3 ECE1 EDN2 EFCAB10 EFNB1 EGLN3 EGR1 EGR2 ELL2 ENOX1 EOMES EPAS1 EPHA2 EPHX1 EPPK1 ERFE ERICH5 ERO1B ESPN ESPNL ETV7 EXOC3L4 FAM209A FAM222A FAM43A FAM78A FAM90A1 FAM90A7 FAS FBN1 FDXR FES FGD6 FGF18 FHOD3 FLT3 FOS FOSL1 FOXC1 FSCN1 FSTL3 FZD8 FZD9 GADD45A GADD45B GAL GARIN1B GBP2 GBP3 GBX2 GCH1 GDF15 GFPT2 GGTA1 GJB2 GLDC GLIPR2 GLS GLS2 GNB4 GPR87 GPRC5B GRIN2C GSG1L HAS3 HBEGF HCST HEG1 HERC6 HES2 HFE HLA-A HLA-B HLA-C HLA-DPB1 HLA-F HLA-G HOXB9 HOXD1 HOXD8 HS3ST1 HSD11B2 ICAM1 ICAM5 ICOSLG IFFO2 IFI27 IFI30 IFIH1 IGFALS IKBIP IKBKE IL15 IL15RA IL17C IL17RB IL20RA IL27RA IL32 IL6 INPP1 INPP5D INSM2 INSYN2A IRF1 IRF7 IRX2 ISG20 ISM1 ITGAM ITGAX ITGB8 JAG1 KANK3 KBTBD8 KCNB1 KCNE2 KCTD1 KCTD13 KCTD5 KLHL15 KLHL5 L3MBTL3 LACC1 LAMA3 LAMB3 LAMC2 LAMP3 LAT2 LIF LIMD2 LOXL2 LRP12 LRRC17 LSMEM1 LTB MAF MAFB MAFF MGARP MIA MICAL2 MROH8 MSX1 MYO10 NACC2 NANOS1 NCF1 NEURL3 NFE2L3 NFIX NFKB2 NFKBIE NHSL1 NKX3-1 NOTCH1 NPHS1 NPL NPPC NPTX1 NTN1 NTN4 NUAK2 NUTM2A NXF1 NXN OAF OAS3 OASL OLFML2A ONECUT2 OPTN OSM OSTM1 OVOL1 OXTR PARP14 PDE2A PGBD5 PGLYRP2 PGLYRP4 PHLDA2 PHLDB2 PIM2 PLA2G4C PLAU PLEKHA4 PLEKHO2 PLK3 PMAIP1 PNPLA3 POLH POLR2A POPDC2 POU3F1 PPP1R14C PRDM15 PRICKLE2 PRKAR2B PRRG4 PRRX2 PSMB9 PSTPIP2 PTGES PTPRH PXYLP1 RASD1 RASL11A RASSF4 RBM38 RBPMS2 RCAN1 RDH10 RELB RFLNB RGCC RGMA RGS16 RGS2 RGS20 RHBDF2 RHCG RIGI RND1 RNF122 RPS6KA2 RTL5 RUNX2 S100A8 S100A9 S1PR2 SACK1A SACK1F SAT1 SDC4 SDCBP SEC14L2 SERPINA3 SERPINA5 SERPINB8 SERPINB9 SERPINC1 SERPINE2 SESN2 SGK1 SH2B3 SHANK3 SHISA2 SIM2 SIRPA SLC13A3 SLC16A9 SLC2A6 SLC30A1 SLC4A11 SLC51A SLC5A3 SLC5A5 SLC6A19 SLC6A8 SLC8A3 SLC8B1 SLCO4A1 SLFN5 SMOX SMPD3 SMTNL2 SNAI1 SOD2 SOX9 SPATA18 SPHK1 SPSB1 STAT5A STOM STYK1 SUSD6 SYNM TAP1 TBC1D3B TESC TEX14 TFPI2 TGFA TGM2 THBD TLCD1 TLR2 TLR5 TMCC2 TMEM121B TNFAIP2 TNFAIP3 TNFAIP8 TNFRSF10A TNFRSF10B TNFRSF10C TP53I3 TPPP3 TRAF3 TRIM47 TRPV1 UBD ULBP2 UNC5B UNKL UPK3A UPP1 USP43 VDR VWCE VWF WDFY4 WNT4 ZC3H12C ZCCHC24 ZFP2 ZFTA ZMYND15 ZNF469 ZNF79

Column: oncotarget-05-12111-s002.xlsx-D_Doxo_down-Doxo
Caption: receptor, S100A8 and S100A9, CXCL12 and several Serpins were also identified as synergistic DEGs (**Table S1**)
Genes (122): ACKR3 AFAP1L2 AGAP2 ANKRD22 ANKRD34A BCAN BCL3 BUB1B C1orf216 C5orf34 CCDC87 CCNA2 CDCA7 CENPA CKAP2L CYP26B1 DCLRE1A DEMA1 DFFB DIRAS1 DKK1 DNAAF4 DNAJC14 DOK7 DYNC2I1 DYRK3 E2F8 EFCAB7 EID2B FAAP24 FILIP1L G2E3 GBP3 GNB1L GPX8 GSC GTF2IRD1 HCAR1 HOXA7 HOXB6 IFNLR1 IL20 KBTBD3 KBTBD7 KIF13A KIF14 KIF18A KNDC1 LDLRAD4 LPAR5 MAB21L4 MALL MBD5 MFSD6L MOB3A MYC N4BP3 NAP1L2 NCF2 NDC80 NECTIN4 NEIL3 NFE2 NRF1 ODAD4 PALM3 PARP2 PDE4A PLEKHS1 PLK1 PPP1R3C PSCA PTPN21 PWWP3B RAB27B RANBP6 RARA RFXAP RGS17 RNF144B RNF43 RPGRIP1L RUNX2 S1PR5 SALL2 SHANK2 SKA1 SLC24A1 SLC25A12 SLC52A3 SLCO4C1 SLITRK6 SLX4 SOCS2 SPC25 SRSF3 STAMBPL1 TARS2 TBC1D30 TCHP TGFB2 TICAM1 TIPIN TMEM177 TNFRSF11B TNFRSF12A TP63 TSEN2 TTK TXLNB WDR76 ZFP36L2 ZFP69B ZNF112 ZNF165 ZNF184 ZNF45 ZNF484 ZNF70 ZNF839 ZNF879 ZSCAN20

Column: oncotarget-05-12111-s002.xlsx-E_TNF_down-Unnamed_0
Caption: receptor, S100A8 and S100A9, CXCL12 and several Serpins were also identified as synergistic DEGs (**Table S1**)
Genes (18): AFAP1L2 BCAS1 CDH18 CREB3L4 CXXC4 FSTL5 GRAMD1C HEY1 KCNJ8 MAP2K6 MMP16 NDRG1 PMP22 SLC4A10 SLITRK6 SRARP ST8SIA4 TARP

Column: oncotarget-05-12111-s002.xlsx-F_Doxo_TNF_down-Unnamed_0
Caption: receptor, S100A8 and S100A9, CXCL12 and several Serpins were also identified as synergistic DEGs (**Table S1**)
Genes (364): AARD ACKR3 ADAMTS9 AEBP1 AFAP1L2 AKAP9 ALAD AMOT ANKMY2 ANKRD22 ANKRD34A ANKRD35 AQP11 ARAP1 ARHGAP11A ARMCX1 ARMCX5 ASB13 ASPM ATF2 ATG4C ATP6V0A4 ATRNL1 ATXN1 BCAN BCAS1 BDH1 BLM BMF BORA BRINP3 BRIP1 BUB1 BUB1B C17orf58 C17orf75 C1orf210 C2orf15 C5orf34 CACNB2 CALHM2 CCDC88B CCNA2 CDCA7 CDCA7L CDH11 CDH18 CDYL2 CENPA CENPE CENPF CENPI CEP57L1 CHIC1 CKAP2L CLDN12 CLIP4 CNGB3 COMMD2 CREB3L4 CRYBG2 CSTF2T CT83 CUTC CXXC5 CYP2U1 DCLRE1A DDX17 DEMA1 DEPDC1 DIRAS1 DKK1 DLGAP5 DNAAF4 DNAJC14 DOK7 DSCAM DTL DTWD1 DUSP19 DYNC2H1 DYRK3 EFCAB7 EID2B ENPP4 ENPP5 ENTPD1 EPN3 ERCC6L ESRP1 EXOSC9 FAAP24 FAM161A FAM221A FAM234B FAM50B FASTKD1 FBXL2 FBXO16 FBXO4 FIGN FILIP1L FLRT3 FOXP1 FPGT FSTL5 G2E3 GCNT1 GIN1 GLRA3 GNB1L GPATCH11 GPSM2 GPX8 GRAMD1C GSC GTF2H2C_2 GTF2IRD1 HCAR1 HILPDA HLTF HMCN1 HNRNPDL HOXA7 HOXB6 HSD17B11 HSH2D IFNLR1 IFTAP IGSF5 IKZF2 IL1R2 IL20 IQCC IRAK1BP1 ISCA2 ITGA2 ITPRID2 IVNS1ABP JADE1 JAGN1 KAZALD1 KBTBD3 KBTBD6 KBTBD7 KCNJ8 KCNMB4 KCNN4 KCTD20 KIF14 KIF15 KIF18A KIF20A KIF20B KIF23 KLF8 KLHL9 KNSTRN LCE2B LDLRAD4 LIN7A LIPH LMCD1 LNX1 LOC389831 LPAR5 LRFN2 LRRC20 LSM10 LXN MAB21L4 MALL MANEA MAP2K6 MBD5 MET METTL5 MFSD6L MINDY1 MIS18BP1 MMACHC MMP16 MNS1 MOCS1 MPHOSPH9 MTERF2 MTRFR NAA40 NAIP NAP1L2 NCAPG NCAPH NDC80 NECTIN4 NEK2 NEK3 NFE2 NGEF NME7 NOSTRIN NRF1 NTF4 NUDT12 NUDT6 NUF2 NUP42 ORC5 OVOL2 OXNAD1 P2RY6 PABPC4L PACSIN1 PALM3 PARP2 PATZ1 PBK PCDHB8 PGCKA1 PHEX PIGB PIP4P2 PKIA PKP1 PLA2G3 PLA2G4F PLK1 PMP22 POFUT3 POLD3 POLK POLR1B POT1 PRIM1 PRR15L PRRT3 PRSS16 PRXL2C PSRC1 PTGER3 PTPN21 PWWP3B PYROXD1 RAB27B RAD18 RAD51 RAD51AP1 RANBP6 RBM7 RDX RERG RFC4 RFESD RFXAP RGS14 RGS3 RHOB RIOK2 RMND1 RNF41 RNF43 RNF8 RPGRIP1L RSAD1 RTKN2 RUNDC3B S1PR5 SAGE1 SALL2 SAMD11 SGCE SGCG SKA1 SKP2 SLC24A1 SLC25A12 SLC25A40 SLC4A10 SLC6A14 SLITRK6 SLX4 SNX10 SOCS2 SPC25 SPDEF SPEF2 SPEG SRARP SRSF3 ST8SIA4 STARD3NL STC2 STIL STON1 SUOX SYBU SYTL5 TARS2 TBC1D25 TBC1D30 TCAF2 TCHP TEX19 TGFB2 TGFB3 TGM1 THAP6 THAP8 THYN1 TIPIN TM4SF1 TMEM116 TMEM125 TMEM177 TP63 TPTE TPX2 TRAF3IP2 TRAIP TRIB3 TSPAN5 TTC23 TTC5 TTC8 TTK TXLNB UBA5 USPL1 VAV3 VPS72 WDHD1 WDR35 WDR75 YEATS4 ZBED8 ZBTB26 ZBTB3 ZFP69 ZFP69B ZMYM1 ZMYM3 ZMYND8 ZNF112 ZNF114 ZNF165 ZNF180 ZNF182 ZNF184 ZNF280D ZNF33B ZNF365 ZNF45 ZNF484 ZNF512 ZNF567 ZNF571 ZNF691 ZNF692 ZNF70 ZNF780A ZNF839 ZNF841 ZRANB3 ZSCAN26 ZSCAN9

Column: oncotarget-05-12111-s002.xlsx-G_Synergistic_DEGs_UP-Unnamed_0
Caption: receptor, S100A8 and S100A9, CXCL12 and several Serpins were also identified as synergistic DEGs (**Table S1**)
Genes (339): ABTB2 ACTA1 ACTA2 ADA ADAD2 ADCY5 ADGRB2 ADGRE1 AMIGO3 AMPD3 ANK1 AOC3 AP3B2 APBA3 APOL4 APOL6 ARC ASPRV1 ASS1 ATF3 ATP2C2 ATP6V1C2 B4GALT1 BAIAP2 BIRC3 BMP6 BTG2 C1S C3 C8G CABYR CCL2 CCL5 CCM2L CCN2 CCNE1 CCNJ CD83 CDC42EP3 CDKN1A CEP104 CFAP184 CFB CGN CHST6 CIITA CITED4 CLDN1 CNKSR3 COTL1 COXFA4L3 CRIM1 CSRNP2 CTSS CXCL12 CXCL14 CXCL16 CYLD CYP4B1 CYRIA DACT3 DEPP1 DHDH DHRS3 DIO3 DLX2 DMRTC1 DPYSL4 DRC10 DUSP5 E2F7 EBI3 ECE1 EDN2 EFNB1 EGLN3 EGR1 EGR2 ELL2 ENOX1 EPAS1 EPHX1 EPPK1 ERFE ERICH5 ERO1B ESPNL ETV7 EXOC3L4 FAM222A FAM43A FAM78A FAS FBN1 FDXR FES FGF18 FHOD3 FLT3 FOSL1 FOXC1 FSCN1 FSTL3 FZD8 FZD9 GADD45A GADD45B GAL GBP2 GBP3 GBX2 GCH1 GDF15 GFPT2 GJB2 GLDC GLIPR2 GLS GPRC5B GRIN2C GSG1L HAS3 HCST HERC6 HES2 HFE HLA-A HLA-B HLA-C HLA-DPB1 HLA-F HLA-G HOXD1 HS3ST1 HSD11B2 ICAM1 ICAM5 ICOSLG IFFO2 IFI27 IFI30 IFIH1 IGFALS IKBIP IKBKE IL15 IL15RA IL17C IL17RB IL27RA IL32 IL6 INPP1 INPP5D INSM2 INSYN2A IRF1 IRF7 IRX2 ISG20 ISM1 ITGAM ITGAX ITGB8 JAG1 KANK3 KBTBD8 KCNE2 KCTD13 KCTD5 KLHL15 KLHL5 LAMA3 LAMC2 LAMP3 LAT2 LIF LIMD2 LOXL2 LRP12 LSMEM1 LTB MAF MAFB MAFF MIA MICAL2 MROH8 MSX1 MYO10 NACC2 NEURL3 NFE2L3 NFKB2 NFKBIE NHSL1 NKX3-1 NPHS1 NPL NPPC NPTX1 NTN1 NTN4 NUAK2 NXF1 NXN OAF OAS3 OASL OLFML2A ONECUT2 OPTN OSTM1 OVOL1 OXTR PARP14 PDE2A PGLYRP4 PHLDA2 PHLDB2 PIM2 PLA2G4C PLAU PLEKHA4 PLEKHO2 PLK3 PMAIP1 PNPLA3 POLH POLR2A POU3F1 PPP1R14C PRICKLE2 PRKAR2B PRRG4 PRRX2 PSMB9 PSTPIP2 PTGES PTPRH PXYLP1 RASL11A RASSF4 RBM38 RCAN1 RDH10 RELB RFLNB RGCC RGMA RGS16 RGS2 RGS20 RHBDF2 RHCG RIGI RND1 RNF122 RUNX2 S100A8 S100A9 S1PR2 SACK1A SACK1F SAT1 SDC4 SDCBP SEC14L2 SERPINA3 SERPINA5 SERPINB8 SERPINB9 SERPINC1 SERPINE2 SESN2 SGK1 SHISA2 SIM2 SLC13A3 SLC16A9 SLC2A6 SLC30A1 SLC4A11 SLC51A SLC5A3 SLC5A5 SLC6A19 SLC8B1 SLCO4A1 SLFN5 SMOX SMPD3 SNAI1 SOD2 SOX9 SPATA18 SPHK1 SPSB1 STAT5A STYK1 SUSD6 SYNM TAP1 TESC TFPI2 TGFA TGM2 THBD TLCD1 TLR2 TLR5 TMCC2 TNFAIP2 TNFAIP3 TNFAIP8 TNFRSF10A TNFRSF10B TNFRSF10C TP53I3 TPPP3 TRAF3 TRIM47 TRPV1 UBD ULBP2 UNC5B UNKL UPK3A UPP1 VDR VWCE VWF WDFY4 WNT4 ZC3H12C ZCCHC24 ZFP2 ZFTA ZMYND15

Column: oncotarget-05-12111-s002.xlsx-H_Synergistic_DEGs_DOWN-Unnamed_0
Caption: receptor, S100A8 and S100A9, CXCL12 and several Serpins were also identified as synergistic DEGs (**Table S1**)
Genes (198): AARD ADAMTS9 AEBP1 AKAP9 AMOT ARAP1 ARHGAP11A ASPM ATF2 ATP6V0A4 ATRNL1 BCAN BCAS1 BDH1 BLM BORA BRINP3 BRIP1 BUB1 BUB1B C17orf58 C17orf75 C5orf34 CALHM2 CCNA2 CDCA7 CDCA7L CDH11 CDYL2 CENPE CENPF CENPI CEP57L1 CHIC1 CKAP2L CNGB3 COMMD2 CREB3L4 CSTF2T CXXC5 DCLRE1A DDX17 DEPDC1 DKK1 DLGAP5 DOK7 DSCAM DTL DTWD1 DUSP19 DYNC2H1 EFCAB7 EPN3 ERCC6L ESRP1 EXOSC9 FAM161A FAM234B FASTKD1 FBXL2 FIGN FLRT3 FOXP1 FPGT FSTL5 G2E3 GCNT1 GIN1 GPATCH11 GPX8 GRAMD1C GTF2H2C_2 HMCN1 HNRNPDL IFTAP IKZF2 ISCA2 ITGA2 IVNS1ABP JADE1 JAGN1 KAZALD1 KBTBD3 KBTBD7 KCNJ8 KCTD20 KIF18A KIF20A KIF23 KLF8 KLHL9 LCE2B LNX1 LRRC20 MAB21L4 MANEA MET METTL5 MIS18BP1 MMACHC MMP16 MOCS1 MTRFR NAIP NAP1L2 NCAPH NDC80 NGEF NOSTRIN NTF4 NUDT12 NUDT6 NUF2 ORC5 OVOL2 OXNAD1 PABPC4L PACSIN1 PATZ1 PBK PCDHB8 PGCKA1 PLA2G4F PLK1 PMP22 POFUT3 POLD3 POLK POT1 PRIM1 PRR15L PRSS16 PRXL2C PSRC1 PTGER3 PTPN21 PWWP3B PYROXD1 RAB27B RAD51 RAD51AP1 RANBP6 RFC4 RFESD RFXAP RGS14 RGS3 RMND1 RNF43 RTKN2 RUNDC3B SAMD11 SGCG SKA1 SKP2 SLC24A1 SLC4A10 SLX4 SNX10 SOCS2 SPC25 SPDEF SPEF2 SPEG SRARP STIL TARS2 TGFB3 TGM1 TIPIN TPX2 TRAIP TSPAN5 TTC5 TTK TXLNB UBA5 USPL1 VPS72 WDHD1 WDR35 WDR75 ZBED8 ZBTB26 ZBTB3 ZFP69 ZMYM1 ZMYND8 ZNF114 ZNF165 ZNF180 ZNF33B ZNF484 ZNF512 ZNF571 ZNF692 ZNF839 ZRANB3

Column: oncotarget-05-12111-s004.xlsx-up_DEGs-HGNC
Caption: and TNF⍺ resulted only in 15 and 11 selective up- and down-regulated DEGs, respectively (**Table S3**)
Genes (14): ARHGAP26 ARHGEF15 ATP11A C1QL1 C6orf132 CCDC32 GNG4 JCAD LRG1 MBOAT1 PODXL PXK STING1 SYNE3

Column: oncotarget-05-12111-s004.xlsx-down_DEGs-HGNC
Caption: and TNF⍺ resulted only in 15 and 11 selective up- and down-regulated DEGs, respectively (**Table S3**)
Genes (10): CBY2 GLDN MAP2 MPDZ MTUS1 PLEKHM3 PRPS1 PRPS1L1 RAB20 RBBP8NL
